Paper: PMC9505329
Source: Rummagene, which extracts columns of genes from supplementary tables. Genes are given as human symbols even where the study used another organism, and not in the table's order.

Column: life-12-01456.nxml--Human_Gene
Caption: The p-values between affected human genes and COVID-19 are shown in **Table 5**  p-values between human genes and COVID-19 before/after implementing the scenariosACE2TMPRSS2CDSNCRPFURINIL6SH2D3CIGHV3-53IL1RNF2SH2D3ABSGIL6RLZTFL1PSMD1DPP4TP53PORCNVTNACECENPJFAM214AF8A2SNORA81LOC100506985FUT3BCL2BMND7BMND8CTSLSLC6A19CATIFITM3TRBV11-2NAA50SLC6A20CASP3RGAG4ENDOUCXCL10ARCN1COPD
Genes (35): LZTFL1, CDSN, NAA50, ACE2, ARCN1, IL1RN, ACE, CPAP, CTSL, TMPRSS2, BCL2, SLC6A19, DPP4, ENDOU, IL6, CASP3, RTL5, SLC6A20, CAT, SH2D3A, VTN, FUT3, ATOSA, PSMD1, IFITM3, CXCL10, FURIN, TP53, BSG, F8A2, SH2D3C, PORCN, IL6R, F2, CRP
